Gene lists read by software from the paper's tables and supplementary files (Rummagene). Names were converted to human gene symbols, whatever the organism studied; row order is not kept.

Genes (11): MMP10, MMP12, MMP13, MMP14, MMP16, MMP2, MMP26, MMP3, MMP7, MMP8, MMP9
Column: materials-14-03217.nxml--Enzyme_Common_Name
Caption: on the extracellular breakdown pathway, describing the most substantial enzymes involved in this process. **Table 1**  Major enzymes involved in the extracellular degradation pathway of collagen [8,12,14,27,28,29,30,31,32,33,34,35,36,37,38,39,40,41]Collagenase-1MMP-8MMP-13MMP-2MMP-9MMP-3MMP-10MMP-7MMP-12MMP-26MMP-14MMP-16Elastase-Cathepsin KCatBCatLCatS

Paper: PMC8230458
